Paper: PMC9281181
Source: Rummagene, which extracts columns of genes from supplementary tables. Genes are given as human symbols even where the study used another organism, and not in the table's order.

Column: 12967_2022_3513_MOESM7_ESM.xlsx-Coefficien-Tag; 12967_2022_3513_MOESM7_ESM.xlsx-P_value-Tag; 12967_2022_3513_MOESM6_ESM.xlsx-SheetName-Table_S3_The_detailed_CNV_percentages_of_HRD-related_genes_in_PCa
Caption: for PFS of patients with prostate cancers, except KRT5 and DDC. Moreover, SLC26A4, KRT16, COL1**7**  Additional file 7: Table S4. Correlations among HRD-related genes
Genes (23): ACTA1 ACTN2 AQP9 BMPER COL17A1 DDC KCNJ15 KCNS1 KRT16 KRT5 KRT6A KRT6B KRT75 MYOT ORM2 PGC POU2F1 RDH16 SAA2 SERPINA3 SLC26A4 SLC6A14 TNNC2

Column: 12967_2022_3513_MOESM4_ESM.xlsx-Sheet2-Table_S1_2_Differentially_expressed_genes
Caption: in Fig. 1. We first ranked the patients in the TCGA-PRAD cohort (n = **4**)  Additional file 4: Table S1.1. HRD scores of PCa patients from the PANCAN cohort. Table S1.2. Differentially expressed genes
Genes (62): ACTA1 ACTN2 ADAM33 AQP9 BMPER BPIFB1 CDKL5 CEMIP CITED1 COL17A1 COXFA4L3 CPB1 CXCL5 CXCR1 DDC DEFA5 DYTN FAT2 FCGR3B FCN1 FPR2 HSPB3 IGFN1 IRX4 IYD KCNJ15 KCNS1 KRT16 KRT17 KRT5 KRT6A KRT6B KRT75 LPAR3 MACF1 MMP1 MPPED1 MUC5B MUSTN1 MYO18B MYOT NBPF15 ORM1 ORM2 PGC RDH16 S100A9 SAA2 SCNN1G SEC16B SERPINA1 SERPINA3 SERPINB4 SLC26A4 SLC34A2 SLC6A14 SLPI SMPX TFPI2 TMOD4 TNNC2 WFDC12

Column: 12967_2022_3513_MOESM10_ESM.xlsx-ALL-Table_S7_The_mRNA_expression_of_IMs_in_PCa
Caption: Gene expression of IMs (Additional file **10**)  Additional file 10: Table S7. The mRNA expression of IMs in PCa
Genes (74): ADORA2A ARG1 BTLA BTN3A1 BTN3A2 CCL5 CD27 CD274 CD276 CD28 CD40 CD40LG CD70 CD80 CTLA4 CX3CL1 CXCL10 CXCL9 EDNRB ENTPD1 GZMA HAVCR2 HLA-A HLA-B HLA-C HLA-DPA1 HLA-DPB1 HLA-DQA1 HLA-DQA2 HLA-DQB1 HLA-DQB2 HLA-DRA HLA-DRB1 HLA-DRB5 HMGB1 ICAM1 ICOSLG IDO1 IFNA1 IFNA2 IFNG IL10 IL12A IL13 IL1A IL1B IL2 IL2RA IL4 ITGB2 KIR2DL1 KIR2DL3 LAG3 MICA MICB PDCD1 PDCD1LG2 PRF1 SELP SLAMF7 TGFB1 TIGIT TLR4 TNF TNFRSF14 TNFRSF18 TNFRSF4 TNFRSF9 TNFSF4 TNFSF9 VEGFA VEGFB VSIR VTCN1

Column: 12967_2022_3513_MOESM11_ESM.xlsx-cluster_1_and_2-Table_S8_1_Differentially_expressed_genes_between_HRD_cluster_1_and_cluster_2
Caption: hub genes when intersecting three group-paired differential expression analyses (DEGs) (Fig. 6A; Additional file **11**)  Additional file 11: Table S8.1. Differentially expressed genes between HRD cluster 1 and cluster 2. Table S8.2. Differentially expressed genes between HRD cluster 1 and cluster 3. Table S8.3 Differentially expressed genes between HRD cluster 2 and cluster 3
Genes (948): A2ML1 ABCA8 ABCC3 ABCC6 ABO ACOT11 ACOX2 ACP5 ACSF2 ACSS3 ACTA1 ACTA2 ACTC1 ACTG2 ADAM28 ADAM7 ADCY5 ADGRF1 ADGRG3 ADGRG5 ADGRG6 ADGRL3 ADIRF ADORA2B ADRA1A ADRA1D AHNAK2 AJAP1 AKAP19 ALDH1A2 ALDH1L1 ALDH3A1 ALOX15 ALOX15B ALS2CL ANGPT1 ANGPTL1 ANGPTL4 ANKRD34B ANKRD35 ANKRD53 ANO4 ANO5 ANO9 ANPEP ANXA2 ANXA8 ANXA8L1 AOC3 AOX1 APOBEC3C APOBEC3D APOBEC3G APOL1 AQP5 AQP9 AREG ARHGAP20 ARHGAP22 ARHGAP23 ARHGEF28 ARK2C ARL4D ARMCX1 ART5 ASB2 ASCL2 ASPA ASXL3 ATCAY ATP1A2 ATP2B4 ATP6V0A4 ATP6V0D2 ATP8A2 AVPI1 AZGP1 B3GALT2 B3GNT3 B3GNT8 BATF BCL11A BCL11B BDKRB2 BDNF BEX1 BHMT2 BIRC3 BMAL2 BMP3 BNC1 BNIPL BPIFB1 BRINP3 C16orf89 C19orf33 C2CD4A C3 C3orf70 C7 CA11 CA14 CACHD1 CACNA2D3 CACNG1 CACNG4 CADM3 CALCA CALML3 CAPG CAPN13 CAPN6 CAPN8 CAPNS2 CARD16 CASP1 CASQ1 CAV1 CAV2 CCBE1 CCDC169 CCDC178 CCDC60 CCDC68 CCDC69 CCDC8 CCK CCL14 CCL19 CCL2 CCL20 CCL21 CCL22 CCL23 CCL5 CCN6 CCNI2 CCR7 CD177 CD1A CD1C CD1E CD207 CD38 CD3D CD3E CD40 CD7 CD8A CDC42EP5 CDH17 CDH19 CDH22 CDH3 CDHR1 CEACAM1 CEACAM5 CEACAM6 CEND1 CERS3 CES1 CFB CFC1B CFTR CGB7 CHAD CHGA CHI3L1 CHI3L2 CHL1 CHODL CHP2 CHRDL1 CHRDL2 CHRFAM7A CHRNA7 CHST15 CHST2 CHST6 CHST9 CITED1 CKM CKMT2 CLCA2 CLCA4 CLDN1 CLDN10 CLDN11 CLEC10A CLEC3A CLIC3 CLIC6 CLMB CLU CLVS2 CLXN CNN1 CNTN1 COL11A1 COL17A1 COL22A1 COL23A1 COL27A1 COL4A6 COL7A1 COL9A1 CP CPA6 CPAMD8 CPB1 CPM CPNE6 CPXM1 CRABP2 CRIP3 CRISP3 CRYAB CRYBG2 CSF3 CST1 CSTA CTF1 CTSE CTSG CTSW CX3CL1 CXCL1 CXCL17 CXCL2 CXCL3 CXCL5 CXCL6 CXCL8 CXCR2 CXCR6 CYP11A1 CYP24A1 CYP27A1 CYP27C1 CYP2A6 CYP2S1 CYP2W1 CYP3A5 CYP3A7 CYP4B1 CYP4F12 CYP4F2 CYP4F22 CYP4F3 CYTL1 DACH2 DAPL1 DAPP1 DCHS2 DEFB1 DES DIRAS2 DIRAS3 DKK1 DLK2 DLX1 DLX2 DMBT1 DMKN DNAH11 DNASE1L3 DNER DPT DPYS DRC11 DRD1 DSC3 DSG3 DST DUOX1 DUOX2 DUOXA1 DUOXA2 DUSP5 EDN2 EDN3 EFNA5 EFNB3 EFS EGR1 EGR3 ELAVL2 ELF4 EN2 ENHO ENPP6 EPHA2 EPHX3 EREG ERN2 ESPN ETS2 ETV7 EVC2 EVPLL EYA1 EYA4 FABP3 FAIM2 FAM107A FAM110C FAM124A FAM167A FAM3B FAM3D FAT2 FAT3 FAXDC2 FBN3 FBXO17 FBXO2 FCER1A FCGBP FCN1 FER1L5 FERMT1 FGF1 FGF10 FGFBP1 FGFR2 FHL2 FLNA FLNC FLRT3 FMO2 FOLR1 FOS FOSB FOSL1 FOXA3 FOXD1 FOXF1 FOXI1 FOXN1 FOXP2 FOXQ1 FREM2 FRMD6 FST FUT2 FUT3 FZD10 GABRE GABRP GAL3ST3 GALNT14 GALNT5 GALNT6 GALNT9 GAS1 GATA3 GBP1 GBP2 GCNT3 GCNT4 GCOM1 GCSAML GDF5 GFRA2 GFRA3 GGT6 GIPR GJA1 GJB3 GJB4 GJB5 GLB1L3 GLIS1 GNA15 GNAL GNAO1 GPR39 GPR87 GPRASP1 GPRC5A GPRC5B GPX2 GPX3 GRIA3 GRIN2A GRP GSTA1 GSTA2 GSTM2 GSTM5 GSTP1 GZMB HAAO HAP1 HAPLN2 HAS2 HAS3 HCAR2 HCAR3 HECW1 HFE HHIP HIF3A HLA-DQB2 HMGCS2 HOXC6 HOXD10 HOXD11 HOXD13 HP HPDL HR HS3ST3A1 HS3ST6 HSD17B13 HSD17B2 HSPA4L HSPB6 HSPB8 ID1 ID4 IER3 IGF2BP2 IGSF1 IKBKE IL17RE IL1B IL1R2 IL2RB IL36R IL6 IL7R INAVA INKA1 INPP5D IP6K3 IQSEC3 IRAG2 IRF4 ISM2 ITGB3 ITGB4 ITGB6 ITGB8 ITPRIPL1 JAKMIP1 JAML JCHAIN JPH2 JPH4 KANK4 KCNH3 KCNJ15 KCNJ5 KCNMB1 KCNN4 KCNQ5 KCNS1 KCTD14 KCTD8 KIAA1210 KLF5 KLHDC7B KLHL14 KLK1 KLK10 KLK11 KLRB1 KLRC1 KLRD1 KRT13 KRT14 KRT15 KRT16 KRT17 KRT19 KRT23 KRT4 KRT5 KRT6A KRT6B KRT6C KRT7 KSR1 KY L1CAM L3MBTL4 LAMB3 LAMP3 LCN2 LDAH LDB3 LDLRAD1 LEFTY1 LGALS3 LGALS7 LGALS9C LGI3 LGR6 LIMS3 LIPE LIX1 LMAN1L LMOD1 LONRF3 LPA LRCH2 LRFN5 LRG1 LRP1B LRP4 LRRTM1 LSAMP LTF LURAP1 LY6D LY6G6D LY6K LY75 LYVE1 MAB21L4 MACC1 MAL MASP1 MAT1A MCC MECOM MEIS2 MET MFSD2A MISP MME MMP1 MMP12 MMP13 MMP7 MNX1 MPP2 MPZ MRGPRF MROH7 MS4A1 MSLN MSMB MST1R MT1A MT1E MT1G MT1H MT1M MT1X MUC1 MUC12 MUC13 MUC15 MUC16 MUC20 MUC4 MUC5B MYEOV MYH11 MYL9 MYLK MYO3A MYOCD MYOF NACAD NAT1 NAV2 NCAM1 NCCRP1 NCMAP NCOA7 NDP NECAB1 NEFH NELL1 NEURL3 NGFR NHS NIPAL4 NKAPL NKX2-2 NLRP9 NOS1 NOS2 NPTX1 NR4A3 NRG1 NRG2 NRXN1 NTF4 NTN1 NTN4 NTRK3 NXPE4 NYNRIN OGN OLFM4 OR7A5 OR7C1 ORM1 ORM2 OXER1 P2RX1 P2RX2 P2RY2 P3H2 PADI2 PADI3 PAGE4 PAH PAK3 PAK5 PALM3 PAX1 PCDH7 PCDH8 PCDH9 PCP4 PCP4L1 PCSK2 PCYT1B PDE11A PDE4A PDE6B PDK4 PDLIM1 PDLIM4 PDPN PDZK1IP1 PDZRN4 PEBP4 PENK PGAP4 PGC PGCKA1 PGM5 PGR PHYHD1 PHYHIP PI15 PI3 PIGR PIK3C2G PIP PIPOX PLA2G10 PLA2G2D PLA2G3 PLA2G4D PLAAT4 PLAAT5 PLAC8 PLAG1 PLAU PLCH2 PLIN4 PLLP PLP1 PMP2 PNCK POF1B PON3 POU2AF1 PPARGC1A PPP1R1A PRDM8 PRICKLE2 PRIMA1 PRKCB PRKCQ PRODH PROK1 PROM1 PRR15 PRR4 PRRG4 PRSS12 PRSS16 PRSS21 PRSS50 PSCA PTCHD1 PTGDS PTGES PTGS2 PTN PTPRQ PTPRT PTPRZ1 PYGM QPRT RAB38 RADX RARRES1 RASAL1 RASL11A RASL12 RASSF10 RBFOX1 RBFOX3 RDH16 RGMA RGN RHBDL2 RHBDL3 RHCG RIPK3 RNASE7 RND2 RND3 RNF128 RNF175 RNF186 RNF39 ROBO1 ROBO3 ROR2 RPE65 RPRM RPS4Y2 RSPO3 RTP4 RUFY4 S100A14 S100A16 S100A2 S100A6 S100A8 S100A9 S100B S100P S1PR5 SAA1 SAA2 SAA4 SACK1A SACK1B SACK1C SACK1E SALL3 SCARA3 SCARA5 SCG2 SCGB1A1 SCGB2A1 SCGB3A1 SCHIP1 SCN2B SCNN1A SCNN1B SCNN1G SCUBE2 SCUBE3 SDR16C5 SECTM1 SELE SEMA3A SEMA3D SEMG1 SERPINA1 SERPINA3 SERPINA5 SERPINB1 SERPINB11 SERPINB3 SERPINB4 SERPINB5 SERPINB7 SERPINF1 SERPINF2 SEZ6L SFN SGCA SGK1 SHISA9 SHISAL1 SIK1 SLC14A1 SLC15A1 SLC15A2 SLC16A5 SLC18A2 SLC22A3 SLC22A4 SLC24A3 SLC26A4 SLC26A9 SLC2A4 SLC2A5 SLC2A9 SLC34A2 SLC38A3 SLC38A5 SLC39A2 SLC47A1 SLC4A11 SLC52A1 SLC5A1 SLC5A5 SLC5A8 SLC6A14 SLC7A4 SLC8A1 SLC8A2 SLCO3A1 SLFN13 SLITRK2 SLITRK3 SLITRK5 SLPI SMOC1 SNAI2 SNAP25 SNCAIP SNCG SOCS3 SOHLH2 SORBS1 SORCS1 SOSTDC1 SOX10 SOX15 SOX2 SOX21 SOX7 SPATA18 SPEG SPIB SPMIP5 SPMIP6 SPMIP8 SPNS3 SPOCK3 SPON1 SRARP SRD5A2 ST6GALNAC2 STAC STAC2 STING1 STOX2 SVOPL SYNDIG1 SYNM SYNPO2 SYT12 SYT16 SYT6 SYT8 TAGLN TCEAL2 TCN1 TEKT2 TENT5B TF TFCP2L1 TFPI2 TG TGM1 TGM4 TGM5 THSD4 THSD7B TIMP4 TLR10 TLR2 TLR3 TMEM106A TMEM132C TMEM139 TMEM213 TMEM35A TMEM40 TMEM71 TMEM92 TMLHE TMPRSS11A TMPRSS3 TMPRSS4 TNC TNFAIP2 TNFRSF10D TNS1 TNS4 TP63 TP73 TPM2 TPRG1 TRIM17 TRIM22 TRIM29 TRIM31 TRIM6 TRO TRPC4 TRPM6 TRPV4 TSLP TSPAN11 TSPAN2 TTC22 TWIST2 UBD UBE2QL1 UBXN10 UGT1A6 UNC5D UPK1A USP44 VANGL2 VAV1 VAV3 VGLL1 VGLL3 VILL VIPR2 VIT VNN2 VSIG2 VSNL1 VTCN1 VWA5A WDR49 WDR72 WFDC12 WFDC2 WFDC5 WIF1 WNT10A WNT3A WNT6 WNT7A WSCD2 YBX2 ZBTB7C ZFP57 ZNF154 ZNF185 ZNF215 ZNF488 ZNF516 ZNF655 ZNF683 ZNF711 ZNF750 ZNF804A

Column: 12967_2022_3513_MOESM11_ESM.xlsx-cluster_1_and_3-Table_S8_2_Differentially_expressed_genes_between_HRD_cluster_1_and_cluster_3
Genes (1546): A2M ABCA6 ABCA8 ABCA9 ABCC6 ABCC9 ABCD2 ABCG2 ABI3BP ABLIM1 ABLIM2 ABRA ACKR1 ACOX2 ACSS3 ACTA1 ACTA2 ACTC1 ACTG2 ACTN2 ACY3 ADAM19 ADAM2 ADAM33 ADAM7 ADAMTS1 ADAMTS15 ADAMTS19 ADAMTS4 ADAMTS5 ADAMTS8 ADAMTSL1 ADAMTSL3 ADAMTSL4 ADAMTSL5 ADCY2 ADCY5 ADGRA2 ADGRD1 ADGRF1 ADGRL2 ADGRL3 ADH1B ADH1C ADORA1 ADRA1A ADRA1B ADRA1D ADRB3 AFF3 AGBL1 AGPAT4 AHNAK2 AKAP12 AKAP19 AKAP6 AKNAD1 AKR1B1 AKR1B10 AKR1B15 AKR1C1 AKR1C2 ALB ALDH1A2 ALDH1L2 ALDH2 ALDH3A1 ALKAL2 ALOX15 ALOX15B ALPK2 ALPK3 AMH AMPD1 AMPH ANGPT1 ANGPTL1 ANGPTL3 ANK1 ANK2 ANKRD1 ANKRD2 ANKRD23 ANKRD34B ANKRD35 ANKRD45 ANKRD53 ANO4 ANO5 ANO6 ANO7 ANPEP ANXA6 AOC3 AOX1 APLN APOB APOBEC2 APOBEC3C APOLD1 AQP5 AQP7 AREG ARHGAP10 ARHGAP23 ARHGDIG ARHGEF25 ARID5A ARL4D ARMCX1 ARMH4 ARPP21 ARSH ARSI ART1 ART3 ASB10 ASB12 ASB15 ASB2 ASB5 ASIC2 ASPA ASTN1 ASXL3 ATCAY ATF3 ATP12A ATP1A2 ATP1B2 ATP1B4 ATP2A1 ATP2B4 ATP8A2 ATP8B4 ATRNL1 AVPR1A AZGP1 B3GALT2 B3GNT3 B3GNT6 B4GALNT1 B4GALNT4 BAALC BARX1 BCAS1 BCHE BDH2 BDKRB2 BEST3 BEX1 BHMT2 BIN1 BLK BMERB1 BMP4 BMP5 BMPER BNC2 BOC BPI BPIFB1 BRINP2 BRINP3 BRSK2 BUB1B C10orf71 C11orf87 C14orf180 C16orf89 C1QL1 C1QTNF1 C1QTNF2 C1QTNF7 C1QTNF9B C1R C1S C1orf105 C1orf54 C2CD4B C3 C3orf70 C7 CA14 CA3 CABP1 CACHD1 CACNA1D CACNA1S CACNA2D3 CACNB1 CACNG1 CACNG4 CACNG6 CADM3 CAMK1G CAMK2A CAMK4 CAND2 CAP2 CAPN3 CAPN6 CASQ1 CASQ2 CAV1 CAV2 CAV3 CAVIN1 CAVIN2 CAVIN3 CAVIN4 CCBE1 CCDC136 CCDC141 CCDC169 CCDC178 CCDC181 CCDC3 CCDC69 CCDC78 CCDC8 CCDC80 CCDC85A CCDC89 CCK CCL14 CCL19 CCL21 CCL23 CCN1 CCN2 CCN5 CCND2 CCR10 CD19 CD200 CD22 CD300LG CD36 CD38 CD69 CD79A CD79B CDC20 CDC42EP3 CDC42EP5 CDC45 CDH15 CDH19 CDH2 CDH20 CDH23 CDH7 CDIN1 CDKN1A CEBPD CELF2 CELSR3 CEND1 CENPA CENPF CEP15 CES1 CFAP61 CFB CFD CFH CFL2 CGA CH25H CHI3L2 CHRDL1 CHRDL2 CHRNA1 CHRND CHRNG CHST3 CHST6 CILP CKM CKMT2 CLCN1 CLCNKB CLDN10 CLDN5 CLEC10A CLEC3B CLEC4E CLIC5 CLIC6 CLIP3 CLIP4 CLMP CLU CLVS2 CLXN CMA1 CMTM5 CMYA5 CNN1 CNRIP1 CNTFR CNTN1 CNTNAP4 COL13A1 COL14A1 COL19A1 COL21A1 COL23A1 COL25A1 COL27A1 COL2A1 COL4A3 COL4A4 COL4A6 COL6A1 COL6A2 COL6A3 COL9A2 COLGALT2 COPZ2 CORIN CORO2B CORO6 COX4I2 COX6A2 COX7A1 CPA3 CPEB1 CPED1 CPNE5 CPNE6 CPVL CPXM2 CR1 CRHBP CRIP3 CRISP3 CRTAC1 CRYAB CSDC2 CSF3 CSPG4 CSRP1 CSRP3 CST2 CTF1 CTNNA2 CTNNA3 CTSG CTTNBP2 CX3CL1 CXCL1 CXCL12 CXCL13 CXCL2 CXCL3 CXCL5 CXCR1 CXCR2 CYB5R2 CYGB CYP11A1 CYP26B1 CYP27A1 CYP3A5 CYP4F12 CYP4F2 CYP4F3 CYP4F8 CYS1 CYTL1 DAAM2 DACH2 DACT2 DACT3 DAPP1 DBNDD2 DCC DCHS1 DCHS2 DCN DDC DDIT4L DDN DDR2 DENND2A DEPP1 DES DGKB DGKG DHRS7C DIO3 DIRAS2 DIRAS3 DKK2 DKK3 DLGAP5 DLK1 DLL3 DLX1 DLX2 DMBT1 DMC1 DMD DMKN DMPK DNAH8 DNAJB4 DNAJB5 DNAJC15 DNASE1L3 DOC2B DOK5 DOK7 DPF3 DPT DPYS DPYSL2 DPYSL3 DRD1 DRD5 DRP2 DSCAML1 DTNA DUSP26 DUSP29 DUSP5 DYNC1I1 DYSF DYTN EBF1 ECEL1 ECM1 ECRG4 EDARADD EDIL3 EDN3 EDNRA EDNRB EFEMP2 EFNA5 EFS EGFL6 EGFLAM EGR1 EGR2 EGR3 EHBP1L1 EHD2 EHHADH EID3 ELANE ELMOD1 EMILIN1 EML6 EMP1 EMP3 EMX2 EN2 ENAM ENO3 ENPEP ENTREP2 EPB41L3 EPCIP EPHA10 EPHA3 EPHA4 EPHA7 EPHA8 EPHB1 ERG ESM1 ESPNL EXTL1 EYA1 EYA4 F10 F13A1 F5 F7 FABP3 FABP5 FAIM2 FAM107A FAM110D FAM124A FAM153A FAM162B FAM178B FAM184A FAM3B FAM90A1 FAT3 FAT4 FAXDC2 FBLN1 FBLN2 FBLN5 FBXO17 FBXO40 FCER2 FCGR3B FCN1 FCRLA FERMT2 FEZ1 FGF10 FGF18 FGF2 FGF7 FGF9 FGFR1 FGFR4 FHL1 FHL2 FHL3 FHL5 FHOD3 FIBIN FILIP1 FILIP1L FITM1 FLNA FLNC FLRT2 FMO5 FNDC5 FOLH1 FOS FOSB FOSL1 FOXB2 FOXD1 FOXD3 FOXF1 FOXF2 FOXL2 FOXL2NB FOXP2 FREM2 FRMD3 FRMD6 FRMPD4 FSD2 FST FXYD1 FXYD6 FZD7 G0S2 GABBR2 GABRA1 GABRB2 GADD45B GADL1 GAL3ST3 GALM GALNT13 GALNT15 GALNT17 GAP43 GAS1 GAS6 GATA5 GATM GBP1 GBP2 GBP6 GCNT4 GCOM1 GCSAML GDA GDF10 GDF5 GEM GFPT2 GFRA1 GFRA2 GFRA3 GGTA1 GIPC2 GJA1 GJC1 GLB1L3 GLDC GLDN GLI2 GLIS1 GLT1D1 GLT8D2 GMNN GNAL GNAO1 GNAZ GNG2 GP2 GPBAR1 GPD1 GPHA2 GPIHBP1 GPM6A GPM6B GPR183 GPRASP1 GPRC5B GPX2 GPX3 GPX5 GREM2 GRIA3 GRIK1 GRIN3A GRIP2 GRPR GSDME GSN GSTA1 GSTM2 GSTM3 GSTM4 GSTM5 GSTP1 GTSE1 GXYLT2 GYPC GZMK HAAO HACD1 HACD4 HAGHL HAPLN1 HAPLN2 HAPLN4 HAS2 HAS3 HBA1 HBA2 HBEGF HCAR1 HDC HECW1 HEPH HFE HGF HHATL HHIP HIC1 HIF3A HJV HLA-DMB HLF HMGCLL1 HMMR HOGA1 HOXA7 HOXC10 HOXC4 HOXC8 HOXC9 HOXD1 HOXD11 HOXD13 HP HPCAL4 HPD HPGD HPS1 HPSE2 HRC HRCT1 HRH2 HS3ST3A1 HS3ST4 HS3ST5 HSD11B1 HSD17B6 HSPA2 HSPB1 HSPB2 HSPB3 HSPB6 HSPB7 HSPB8 HTRA3 ID4 IER3 IER5 IFFO1 IFI27L2 IGDCC4 IGF1 IGF2 IGF2BP2 IGFBP4 IGFBP6 IGFN1 IGSF1 IL13RA2 IL17RE IL33 IL33R IL36R IL36RN IL6 IL7R INMT INSL5 INSM1 INSYN2A IP6K3 IQSEC3 IRAG1 IRAK3 ISL1 ISLR ISX ITGA1 ITGA7 ITGA8 ITGA9 ITGB1BP2 ITGB3 ITIH5 ITIH6 ITM2A JAKMIP2 JAM2 JAM3 JAZF1 JPH2 JPH4 JSRP1 JUNB KANK2 KANK4 KBTBD12 KCNA5 KCNA7 KCNAB1 KCNB1 KCNC2 KCNE3 KCNE5 KCNF1 KCNG3 KCNH1 KCNH8 KCNJ3 KCNJ8 KCNK2 KCNMA1 KCNMB1 KCNN2 KCNN3 KCNQ4 KCNQ5 KCNT2 KCTD14 KIAA0408 KIAA1614 KIAA1755 KIF1A KIF20A KIF25 KIF26B KIF4A KIRREL1 KIT KL KLF2 KLHL14 KLHL30 KLHL33 KLHL34 KLHL35 KLHL38 KLHL40 KLHL41 KLK12 KLK14 KLRB1 KRT13 KRT14 KRT16 KRT23 KRT31 KRT6A KRTAP13-2 KRTAP5-1 KSR2 KY L1CAM L1TD1 LAMA2 LAYN LBP LCN10 LCN2 LCN6 LDAH LDB3 LDLRAD1 LGALS1 LGALS3 LGI1 LGI3 LGI4 LGR6 LHX8 LIF LIMS2 LIMS3 LINGO2 LIX1 LMCD1 LMO3 LMOD1 LMOD2 LMOD3 LOC728392 LONRF3 LPAR3 LRCH2 LRFN5 LRP1B LRRC14B LRRC17 LRRC2 LRRC31 LRRC39 LRRC4 LRRC7 LRRK2 LRRN3 LRRN4CL LRRTM1 LRTM1 LSMEM2 LTBP4 LTF LUM LURAP1 LY6G6D LY6K LYVE1 MAB21L1 MAEL MAL MAMDC2 MAMLD1 MAMSTR MAOB MAP1A MAP1B MAP3K20 MAP3K7CL MARCO MASP1 MATN2 MB MCAM MCF2 MCOLN3 ME1 MEDAG MEF2C MEGF10 MEIS1 MEIS2 MELK MEOX1 MEOX2 METTL21C METTL24 MEX3A MFAP4 MFSD2A MGARP MGAT5B MIPEP MISP MKI67 MLC1 MLIP MMP16 MMP17 MMP2 MMP23B MMP28 MMP3 MNX1 MOXD1 MPO MPP2 MPZ MRAP2 MRC1 MRGPRF MRO MROH7 MS4A1 MS4A2 MSMB MSRB3 MT1A MT1E MT1G MT1H MT1M MT1X MT2A MTCL3 MTTP MUC6 MUSK MUSTN1 MXRA7 MYADML2 MYBPC1 MYBPC2 MYBPH MYF5 MYF6 MYH1 MYH11 MYH2 MYH3 MYH4 MYH6 MYH7 MYH7B MYH8 MYL1 MYL10 MYL11 MYL2 MYL3 MYL4 MYL6B MYL9 MYLK MYLK2 MYLK3 MYO16 MYO18B MYO6 MYOC MYOCD MYOD1 MYOG MYOM1 MYOM2 MYOM3 MYOT MYOZ1 MYOZ2 MYOZ3 MYPN MYT1 NAALAD2 NAALADL1 NACAD NAT1 NBL1 NCAM1 NCAM2 NCAPD3 NDNF NDP NEB NECAB1 NEFM NEGR1 NEK2 NELL1 NELL2 NES NETO1 NETO2 NEXN NFASC NHSL2 NIBAN1 NID2 NIPAL4 NKAIN1 NKAPL NKD1 NKX2-1 NKX2-2 NKX6-1 NLGN1 NMRK2 NNAT NNMT NOG NOSTRIN NPAS4 NPR2 NPR3 NR4A3 NRAP NRG1 NRG2 NRK NRP2 NRTN NRXN3 NT5C1A NT5E NTF3 NTRK1 NTRK2 NTRK3 NUF2 NXPH3 NYAP1 OBSCN OGDHL OGN OLFM4 OLFML1 OLFML3 OLIG1 OMD ONECUT2 OPCML OR10H1 OR13A1 ORM1 ORM2 OSR1 OXER1 OXGR1 P2RX1 P2RX2 P2RX6 P2RY2 P3H2 P4HA3 PADI2 PAGE4 PAH PAK3 PALLD PAPPA PAX1 PAX3 PAX7 PBK PCARE PCDH10 PCDH18 PCDH20 PCDH7 PCDHA10 PCDHGA12 PCOLCE2 PCP4 PCSK1N PCSK2 PCSK5 PCYT1B PDCD1LG2 PDE1C PDE2A PDE3A PDE4DIP PDE5A PDGFC PDGFRA PDIA2 PDLIM3 PDLIM4 PDLIM7 PDPN PDZRN4 PEAK1 PEBP4 PENK PEX10 PGAM2 PGAP4 PGC PGF PGM5 PGPEP1L PGR PHKG1 PHOSPHO1 PHYHD1 PHYHIP PI15 PI16 PID1 PIP5K1B PIPOX PITX1 PITX2 PITX3 PLA2G4D PLA2G7 PLAAT1 PLAAT5 PLAC9 PLAG1 PLBD1 PLCD3 PLCD4 PLCL1 PLCL2 PLIN4 PLN PLP1 PLPP3 PLPP4 PLPP7 PLPPR1 PMP2 PMP22 PNCK PNMA2 PNMA8B PNMT PODN POF1B POMC POPDC2 POU2AF1 PPARGC1A PPDPFL PPFIA4 PPP1R12B PPP1R14A PPP1R14C PPP1R1A PPP1R1C PPP1R27 PPP1R3A PPP1R3C PPP2R2B PRAME PRDM6 PRELID2 PREX2 PRICKLE2 PRIMA1 PRKAG3 PRKCB PRKCQ PRKG1 PRND PRODH PROK1 PROM1 PRPH2 PRRX1 PRRX2 PRSS12 PRSS35 PRTFDC1 PTCHD1 PTGDS PTGER2 PTGER3 PTGIS PTGS1 PTH1R PTHLH PTN PTPN5 PTPRT PTX3 PYGM QPRT RAB40A RAB9B RAPSN RARRES1 RARRES2 RASGRF2 RASGRP2 RASL11A RASL12 RBFOX1 RBFOX3 RBM20 RBM24 RBMS3 RBP1 RBPMS RBPMS2 RCAN2 RCSD1 RDH16 RDH5 REEP1 RERGL RET RFTN1 RFX6 RGL1 RGMA RGN RGS13 RGS16 RGS17 RGS22 RGS7BP RGS9 RHEX RHOB RHOBTB1 RHOF RHOJ RIMS4 RIPOR3 RLN1 RND2 RND3 RNF112 RNF175 RPE65 RPL3L RPRM RPS4Y2 RPTN RRAD RSPO1 RSPO2 RSPO3 RTP1 RTP2 RXRG RYR1 RYR2 S100A1 S100A16 S100A3 S100A4 S100A6 S100A8 S100A9 S100B S100P SAA1 SACK1D SAMD4A SAMD5 SBSPON SCARA3 SCARA5 SCG2 SCG5 SCGB1D2 SCGB3A1 SCHIP1 SCIN SCN2B SCN3B SCN4A SCN4B SCN5A SCN7A SCRG1 SCT SCUBE3 SELE SELP SEMA3A SEMA3D SEMA3E SEMA4G SEMA6C SERP2 SERPINA3 SERPINA5 SERPINB1 SERPINF1 SERPING1 SFRP1 SFRP5 SFTPA2 SGCA SGCD SGCG SH3BGR SH3BGRL SH3RF2 SHISA2 SHISA9 SHISAL1 SI SIGLEC6 SIX2 SLC10A4 SLC12A3 SLC15A2 SLC16A4 SLC16A7 SLC17A4 SLC18A2 SLC18A3 SLC1A7 SLC22A16 SLC24A5 SLC26A3 SLC26A4 SLC2A14 SLC2A3 SLC2A4 SLC2A5 SLC35F4 SLC36A2 SLC38A3 SLC38A4 SLC38A5 SLC44A5 SLC47A1 SLC51B SLC5A8 SLC7A3 SLC7A4 SLC8A1 SLC8A3 SLC9A3 SLCO1A2 SLCO1B3 SLIT2 SLIT3 SLITRK3 SLITRK4 SLITRK6 SLN SMCO1 SMOC1 SMPX SMTN SMTNL1 SMTNL2 SMYD1 SNAP25 SNAP91 SNCG SOCS3 SOHLH2 SORBS1 SORCS1 SORCS2 SOSTDC1 SOX10 SOX15 SOX17 SOX5 SPARCL1 SPART SPEG SPIB SPMIP6 SPOCK3 SPON1 SPRY3 SPSB4 SPTB SRARP SRD5A2 SRGN SRL SRPX SSPN SSTR1 SSTR2 ST8SIA1 STAC STAC3 STAP1 STARD8 STATH STC1 STEAP3 STK33 STOM STRIP2 STXBP6 SULF1 SULF2 SULT4A1 SVIL SYCE1L SYDE1 SYNC SYNDIG1 SYNM SYNPO SYNPO2 SYNPO2L SYPL2 SYT1 SYT10 SYT11 SYT13 TAC1 TACR2 TAF7L TAFA1 TAGLN TAMALIN TBX15 TBX18 TBX4 TBX5 TCAP TCEAL2 TCEAL7 TCF21 TCF7L1 TCL1A TDO2 TECRL TENM2 TENT5B TFF3 TGFB1I1 TGFB3 TGFBR3 THBD THSD7B TIMP3 TIMP4 TINAGL1 TIPE3 TLL1 TM6SF2 TMEM100 TMEM108 TMEM132C TMEM132D TMEM182 TMEM200B TMEM35A TMEM45B TMEM47 TMEM63C TMIE TMLHE TMOD1 TMOD4 TNFAIP6 TNFRSF12A TNFRSF13B TNFSF9 TNIK TNMD TNNC1 TNNC2 TNNI1 TNNI2 TNNI3 TNNT1 TNNT2 TNNT3 TNS1 TNXB TOP2A TPM1 TPM2 TPPP3 TPSAB1 TPSB2 TRDN TRHDE TRIM54 TRIM55 TRIM6 TRIM63 TRIM72 TRIM9 TRO TROAP TRPC1 TRPC4 TRPC6 TSLP TSPAN11 TSPAN18 TSPAN2 TSPAN7 TTN TVP23A TWIST2 TXLNB UBE2C UBE2QL1 UBXN10 UGT2B15 UGT2B4 UGT3A1 ULBP1 ULBP2 UNC45B UNC5C USP2 UST VAMP5 VANGL2 VCL VEPH1 VGLL2 VGLL3 VIT VNN2 VSIG2 VSIR VSTM2A VSTM4 VWA5A WFDC1 WFDC2 WFIKKN2 WIF1 WIPF3 WNT16 WNT2 WNT2B WSCD2 XDH XG XIRP1 XIRP2 XPNPEP2 YBX2 YIPF7 ZEB1 ZFP36 ZFPM2 ZIC2 ZIC5 ZNF154 ZNF385D ZNF423 ZNF516 ZNF536 ZNF578 ZNF655 ZNF804A

Column: 12967_2022_3513_MOESM11_ESM.xlsx-cluster_2_and_3-Table_S8_3_Differentially_expressed_genes_between_HRD_cluster_2_and_cluster_3
Genes (737): ABCC3 ABCC8 ABLIM2 ABRA ACTA1 ACTC1 ACTN2 ADAMTS19 ADAMTSL4 ADARB2 ADGRD1 ADGRF1 ADGRG6 ADH1B ADORA1 ADRA1D ADRB3 AGBL1 AGR3 AKAP6 AKR1B10 AKR1B15 ALDH3A1 ALOX15 ALOX15B ALPK2 ALPK3 ALX4 AMPD1 ANGPTL1 ANK1 ANKRD1 ANKRD2 ANKRD23 ANKRD34B ANO9 ANXA8 ANXA8L1 APOBEC2 AQP7 ARPP21 ART1 ART3 ASB10 ASB15 ASB5 ASCL1 ASCL2 ASTN1 ATP12A ATP1A2 ATP1B4 ATP2A1 ATP6V0A4 B3GNT6 BCHE BCL11A BMP3 BMP5 BMP7 BMPER BNC1 BNIPL BPIFB1 BPIFB2 BRINP2 BRSK2 C10orf71 C11orf87 C14orf180 C1QL1 C1QTNF2 C1QTNF7 C1QTNF9B C1orf105 CA3 CACNA1B CACNA1S CACNG1 CACNG6 CALCA CALML3 CAMK2A CAPN13 CAPN3 CAPN8 CAPNS2 CASQ1 CASQ2 CAV3 CAVIN4 CCDC141 CCDC3 CCDC80 CCN5 CCNI2 CD177 CD207 CDH15 CDH22 CDH7 CDHR1 CEACAM20 CEACAM6 CERS3 CFAP61 CFB CFTR CGA CGB7 CHGA CHP2 CHRNA1 CHRND CHRNG CHST9 CKM CKMT2 CLCA2 CLCA4 CLDN1 CLEC3A CLIC5 CMYA5 CNTFR CNTNAP4 COL14A1 COL17A1 COL19A1 COL22A1 COL25A1 COL9A1 COL9A2 COLGALT2 CORO6 COX6A2 COX7A1 CP CPA6 CPAMD8 CPB1 CPLX2 CPXM2 CRISP3 CRYAB CSF3 CSRP3 CSTA CTNNA2 CTNNA3 CXCL1 CXCL13 CXCL17 CXCL6 CYP24A1 CYP2W1 CYP3A5 CYP3A7 CYP4B1 CYP4F22 CYP4F8 DACT2 DCN DDIT4L DDN DEFB1 DGKB DGKG DHRS7C DKK1 DLK1 DLK2 DMPK DNAH11 DNAH8 DNAJB13 DOC2A DOK5 DPF3 DPT DSC3 DSG3 DUOX1 DUOX2 DUOXA1 DUOXA2 DUSP26 DUSP29 EDAR EDARADD EDNRB EFNB3 ELMOD1 EML6 EMX2 EN2 ENAM ENO3 ENPEP ENPP6 EPCIP EPHX3 ERN2 EVPLL EXTL1 EYA1 F3 F5 FABP5 FAM110C FAM167A FAM184B FAT2 FBN3 FBP2 FBXO40 FCGBP FGF1 FGF7 FGF9 FGFBP1 FGL1 FHL1 FILIP1 FITM1 FLRT3 FNDC5 FOLR1 FOXA2 FOXF2 FOXI1 FRAS1 FSD2 FST FSTL4 FUT2 FUT3 FXYD1 FXYD6 GABRE GABRP GADL1 GALNT13 GALNT14 GALNT5 GATA3 GATA5 GCNT3 GDA GDF10 GDF6 GFRA1 GGT1 GGT6 GIPR GJB3 GJB4 GJB5 GJB6 GLDC GMNN GP2 GPD1 GPHA2 GPIHBP1 GPR39 GPR87 GPRIN2 GPX2 GRAMD2A GRIK1 GRIN3A GRIP2 GRM7 GRP GSTA1 GSTA2 HAP1 HAPLN1 HAPLN4 HHATL HIF3A HJV HLA-DQB2 HMGCLL1 HOGA1 HOXC10 HOXC8 HOXC9 HOXD1 HPCAL4 HPSE2 HRC HSD11B1 HSD17B13 HSD17B2 HSPB2 HSPB3 HSPB6 HSPB7 HTRA3 IGDCC4 IGF2 IGFBP6 IGFN1 IL17D INAVA INSM1 INSYN2A ISM2 ISX ITGA8 ITGB1BP2 ITGB6 ITPRIPL1 JAKMIP1 JSRP1 KBTBD12 KCNA5 KCNA7 KCNAB1 KCNC2 KCNE5 KCNG3 KCNH1 KCNH8 KCNJ15 KCNK2 KCNMB2 KCNN2 KCNN4 KCNS1 KCNT2 KIAA0408 KIAA1210 KIF1A KLC3 KLHL30 KLHL31 KLHL33 KLHL34 KLHL38 KLHL40 KLHL41 KLK10 KLK11 KLK12 KRT13 KRT14 KRT15 KRT17 KRT19 KRT23 KRT31 KRT4 KRT5 KRT6A KRT6B KRT7 KY L1TD1 LAMB3 LAMC2 LBP LCN15 LCN2 LDB3 LGALS4 LGI1 LGR6 LHX8 LINGO2 LMO3 LMOD2 LMOD3 LRRC14B LRRC17 LRRC2 LRRC31 LRRC39 LRRC7 LRTM1 LSMEM2 LTF LY6D LY6H LYVE1 MAB21L1 MACC1 MAGED4 MAGED4B MAL MAP3K7CL MB MCOLN3 MEF2C MEOX2 METTL21C MFSD6L MGARP MGAT5B MIA2 MIPEP MLC1 MLIP MMP1 MMP10 MMP12 MMP13 MMP3 MMP7 MSLN MSMB MST1R MUC12 MUC15 MUC16 MUC20 MUC4 MUSK MUSTN1 MYADML2 MYBPC1 MYBPC2 MYBPH MYEOV MYF5 MYF6 MYH1 MYH2 MYH3 MYH4 MYH6 MYH7 MYH7B MYH8 MYL1 MYL10 MYL11 MYL2 MYL3 MYL4 MYL6B MYLK2 MYLK3 MYO18B MYOC MYOD1 MYOG MYOM1 MYOM2 MYOM3 MYOT MYOZ1 MYOZ2 MYOZ3 MYPN MYT1 NCAM1 NDNF NDP NEB NEFH NEFM NEGR1 NELL2 NEURL3 NEXN NKAIN1 NKX2-1 NKX2-8 NLRP9 NMRK2 NNAT NRAP NRG4 NRK NSG1 NT5C1A NTF4 NTN4 NXPE1 NXPE4 OGDHL OLFM4 ORM2 P2RX6 P2RY1 P4HA3 PADI3 PAGE4 PAX3 PAX7 PCARE PCDH8 PCOLCE2 PCP4L1 PDE4DIP PDE5A PDE8B PDLIM3 PENK PGAM2 PGCKA1 PHGR1 PI16 PI3 PIGR PIP PITX2 PITX3 PLA2G4D PLAAT1 PLAC9 PLCH2 PLCL1 PLEKHG4B PLN PLPP2 PLPP4 PLPP7 PLPPR1 PNMA2 PNMT PPDPFL PPFIA4 PPP1R1C PPP1R27 PPP1R3A PPP2R2B PRDM8 PRKAG3 PRKCQ PRND PRSS16 PRSS21 PRSS35 PTHLH PTPRN PTPRZ1 PYGM RAPSN RASSF10 RBFOX1 RCAN2 RGS9 RHCG RHOV RNASE7 RNF128 RNF186 RPL3L RPTN RRAD RSPO1 RSPO2 RTP2 RXRG RYR1 RYR2 S100A1 S100A14 S100A2 S1PR5 SAA1 SAA2 SAA4 SACK1B SACK1D SALL3 SBSPON SCARA5 SCG2 SCG5 SCGB1A1 SCGB2A1 SCGB3A1 SCN3B SCN4A SCN7A SCNN1A SCNN1B SCNN1G SCT SCUBE2 SDC1 SDR16C5 SEMA3A SEMG2 SERPINA11 SERPINB11 SERPINB3 SERPINB4 SERPINB5 SERPINB7 SGCA SGCD SGCG SH3BGR SH3GL2 SHH SI SIX2 SLC14A1 SLC15A1 SLC26A4 SLC34A2 SLC36A2 SLC39A2 SLC3A1 SLC44A5 SLC4A11 SLC51B SLC52A1 SLC5A1 SLC5A8 SLC6A19 SLC8A3 SLCO1B3 SLIT3 SLITRK2 SLITRK3 SLN SLPI SMCO1 SMPX SMTNL1 SMTNL2 SMYD1 SNAP91 SNTN SORCS2 SOX17 SOX2 SOX21 SP8 SPARCL1 SPSB4 SPTB SPTSSB SRARP SRL SSTR5 ST6GALNAC2 STAC STAC2 STAC3 STATH STMN2 SYNPO2L SYPL2 SYT12 SYT13 SYT16 SYT3 SYT8 TAC1 TAF7L TBX15 TBX4 TBX5 TCAP TCN1 TDO2 TECRL TF TFCP2L1 TFF3 TG TGM1 TGM4 TM6SF2 TMEM213 TMEM40 TMEM45B TMEM63C TMEM92 TMOD4 TMPRSS3 TMPRSS4 TNN TNNC1 TNNC2 TNNI1 TNNI2 TNNI3 TNNT1 TNNT2 TNNT3 TNS4 TP63 TP73 TPH1 TRDN TRHDE TRIM17 TRIM29 TRIM54 TRIM55 TRIM63 TRIM72 TRPV4 TTN TXLNB UGT1A6 UGT2B15 ULBP2 UNC45B UNC5A UPK1A USP2 VAV3 VGLL1 VGLL2 VIT VSNL1 VSTM2A VTCN1 VWDE WDR49 WDR72 WFDC2 WNT10A WNT2 WNT2B WNT3A WNT7A WT1 XDH XIRP1 XIRP2 YIPF7 ZFP57 ZFPM2 ZIC2 ZIC5 ZNF750

Column: 12967_2022_3513_MOESM5_ESM.xlsx-Sheet1-Table_S2_Univariate_Cox_analysis_results_of_differentially_expressed_genes
Caption: obtained, and subsequent univariate Cox analysis found 23 of them were prognostic (p < 0.0**5**)  Additional file 5: Table S2. Univariate Cox analysis results of differentially expressed genes
Genes (63): ACTA1 ACTN2 ADAM33 AQP9 BMPER BPIFB1 CDKL5 CEMIP CITED1 COL17A1 COXFA4L3 CPB1 CXCL5 CXCR1 DDC DEFA5 DYTN FAT2 FCGR3B FCN1 FPR2 HSPB3 IGFN1 IRX4 IYD KCNJ15 KCNS1 KRT16 KRT17 KRT5 KRT6A KRT6B KRT75 LPAR3 MACF1 MMP1 MPPED1 MUC5B MUSTN1 MYO18B MYOT NBPF15 ORM1 ORM2 PGC POU2F1 RDH16 S100A9 SAA2 SCNN1G SEC16B SERPINA1 SERPINA3 SERPINB4 SLC26A4 SLC34A2 SLC6A14 SLPI SMPX TFPI2 TMOD4 TNNC2 WFDC12
